Source: Rummagene, which extracts columns of genes from supplementary tables. Genes are given as human symbols even where the study used another organism, and not in the table's order.

Genes (35): ANXA1 ARHGEF5 CYB5A CYP1A1 CYP1B1 DNAJB1 DUOX2 DYNLT1 ETHE1 HGD HIGD1A HSPA1A HSPA1B HSPA6 HSPA8 KIF26B KRT16 KRT17 KRT4 KRT7 LOC102724428 MAFF MANSC1 MPP3 PBX1 PKP1 PLEKHS1 PON3 PRPF3 RPS5 SERPINH1 SIK1 SLC38A5 SOCS3 TPMT
Column: 12859_2019_2805_MOESM4_ESM.xlsx-BRM_ZF_Human_integration-Tracking_ID; 12859_2019_2805_MOESM4_ESM.xlsx-BRM_ZF_Human_integration-gene_id
Caption: of zebrafish embryos and human bronchial epithelial cells (HBEC) exposed to benzo[a]pyrene (BAP) for **4**  Human-zebrafish integration BRM output. Output from BRM after integrating human and zebrafish mRNA files using the Integrate Tables feature. (XLSX 19 kb)

Genes (34): ANXA1 ARHGEF5 CYB5A CYP1A1 CYP1B1 DNAJB1 DUOX2 DYNLT1 ETHE1 HGD HIGD1A HSPA1A HSPA1B HSPA6 HSPA8 KIF26B KRT16 KRT17 KRT4 KRT7 MAFF MANSC1 MPP3 PBX1 PKP1 PLEKHS1 PON3 PRPF3 RPS5 SERPINH1 SIK1 SLC38A5 SOCS3 TPMT
Column: 12859_2019_2805_MOESM4_ESM.xlsx-BRM_ZF_Human_integration-gene

Genes (2084): A4GALT AARS1 AASS AATF ABCA12 ABCD3 ABCG1 ABHD11 ABLIM3 ABRACL ACADVL ACBD7 ACOT8 ACP3 ACP7 ACSL1 ACSL4 ACSS1 ACTB ACTN1 ACVR1 ACVR1B ADAM17 ADAM19 ADAM8 ADAMTS1 ADGRF1 ADGRF4 ADH1C ADH7 ADI1 ADM ADRB2 AFAP1 AFAP1L1 AFF1 AGA AGAP3 AGL AGR2 AGR3 AIFM1 AK7 AK9 AKAP11 AKAP12 AKAP17A AKIP1 AKIRIN2 AKR1B10 AKT3 ALDH18A1 ALDH1A1 ALDH3A1 ALG8 ALMS1 ALOX15B ALS2CL AMACR AMD1 AMIGO2 AMOT AMPD3 AMZ2 ANAPC13 ANKEF1 ANKLE2 ANKRD16 ANKRD22 ANKRD36C ANKRD45 ANKRD65 ANKRD66 ANLN ANO9 ANP32B ANTXR1 ANXA1 ANXA3 AP1G2 AP1M1 AP5B1 AP5Z1 APBB2 APEX2 APH1A APOBEC3A APOBEC3C APOL6 APP ARAP3 AREG ARG2 ARHGAP10 ARHGAP18 ARHGAP23 ARHGAP40 ARHGAP42 ARHGDIB ARHGEF1 ARHGEF10 ARHGEF10L ARHGEF3 ARHGEF4 ARHGEF5 ARK2C ARL4C ARL4D ARL6 ARL6IP5 ARLN ARMC3 ARPC2 ARRB1 ARRDC2 ARSJ ARTN ARV1 ASAP1 ASB1 ASRGL1 ATF1 ATF4 ATG2A ATG9B ATN1 ATOSB ATP13A4 ATP2B4 ATP6V0D2 ATP7A ATPAF1 ATPSCKMT ATXN7L3B AUP1 AVEN AVPI1 AXIN2 AXL B3GALT9 B3GNT6 B4GALNT3 B4GALT3 BACH2 BAHD1 BAIAP2L1 BARX2 BASP1 BBOF1 BBS10 BCAR1 BCAR3 BCAS1 BCL2 BCL2L11 BCL7B BCR BHLHE40 BICDL2 BIRC3 BMAL2 BMF BMP2 BMP3 BMP4 BMPR1B BNC1 BOLA1 BORCS7 BPIFA1 BPIFA2 BPIFB1 BPNT1 BRD1 BRD4 BRI3BP BSG BTG3 BTN2A2 C11orf16 C11orf96 C1orf141 C1orf87 C2CD4A C2orf92 C3orf52 C4orf33 C5AR1 C5orf15 C6orf118 C6orf132 C6orf141 C7orf57 C9orf152 CA12 CA13 CAAP1 CACNB1 CACNG6 CAMK2N1 CAMKK1 CAMKK2 CAMSAP2 CAPG CAPN14 CAPRIN2 CAPS CAPS2 CAPSL CARD11 CARMIL1 CARMIL3 CARNMT1 CASP7 CATSPERE CAVIN1 CBLC CBR1 CCDC125 CCDC134 CCDC138 CCDC160 CCDC190 CCDC34 CCDC68 CCDC71L CCDC74A CCDC74B CCDC93 CCL20 CCL28 CCN1 CCNB1IP1 CCNG2 CCNL1 CCNL2 CCNO CCP110 CCSAP CD109 CD14 CD4 CD63 CD74 CDC20B CDC25B CDC42BPB CDC42EP1 CDC42EP2 CDC45 CDCP1 CDH13 CDH3 CDK1 CDK10 CDK16 CDK18 CDK5RAP3 CDKL4 CDKL5 CDKN2C CDS1 CEACAM7 CEBPB CELSR2 CENPM CENPS CENPW CEP120 CEP126 CEP41 CEP78 CERKL CES1 CETN2 CFAP107 CFAP144 CFAP161 CFAP20 CFAP206 CFAP221 CFAP263 CFAP300 CFAP418 CFAP43 CFAP44 CFAP47 CFAP53 CFAP54 CFAP65 CFAP77 CFAP95 CFAP96 CFB CFTR CGN CHCHD1 CHCHD6 CHD9NB CHI3L1 CHIC1 CHST1 CHST15 CHST2 CHST3 CHST6 CHST9 CIAO2A CIBAR2 CILK1 CIMAP3 CIMIP1 CIMIP6 CIPC CISD2 CITED4 CKAP2 CKAP4 CKMT1A CLASRP CLCA4 CLCN4 CLDN1 CLDN10 CLDN3 CLDN4 CLDN8 CLIC4 CLIC6 CLIP1 CLIP2 CLK1 CLK2 CLMP CLXN CMIP CMSS1 CMTM3 CNBP CNGA4 CNKSR1 CNKSR3 CNN2 CNOT12 COA6 COG6 COL12A1 COL21A1 COL5A2 COL7A1 COLGALT1 COMMD8 COQ8A CORO1A CORO1C COX18 COXFA4L3 CP CPA4 CPQ CRABP2 CRACDL CRCT1 CREB3L1 CRIP1 CRISPLD1 CROT CRTAP CRYAB CRYBG2 CSGALNACT2 CSNK1D CSNK1E CSRNP1 CST6 CSTB CSTF1 CSTF2T CTC1 CTDSP2 CTIF CTNNAL1 CTSH CTSO CWC25 CXADR CXCL1 CXCL5 CXCL6 CYB561 CYB5A CYBA CYP1A1 CYP1B1 CYP24A1 CYP26B1 CYP2R1 CYP39A1 CYP3A5 CYP4F12 CYP4V2 CYP4X1 CYP51A1 CYRIA DAB2 DAB2IP DAPK3 DAW1 DBN1 DCBLD2 DCLK1 DCP1B DCXR DDB2 DDX39A DDX3Y DDX6 DEDD2 DENND11 DENND2C DENND3 DENND4B DEPDC1B DEPDC7 DEPTOR DGCR6L DHRS3 DHX34 DHX57 DIAPH2 DIP2A DIP2B DISP1 DKK1 DKK3 DLC1 DLST DMKN DMXL2 DNAAF2 DNAAF6 DNAH3 DNAH5 DNAH6 DNAI2 DNAI4 DNAI7 DNAJB1 DNAJC1 DNAJC12 DNAJC22 DNAJC6 DOCK1 DOCK5 DPCD DPF1 DPH7 DRC1 DRC11 DRC7 DRC8 DSC3 DSG2 DSG3 DST DTHD1 DTWD2 DUOX2 DUSP1 DUSP10 DUSP19 DUSP2 DUSP4 DUSP5 DUSP7 DVL1 DYDC2 DYNC2LI1 DYNLL1 DYNLL2 DYNLRB2 DYNLT1 DYNLT5 DZIP3 E2F7 EBP ECHDC1 ECM1 EDA2R EDEM3 EDIL3 EDN1 EEF2K EFCAB10 EFCAB6 EFHB EFHC2 EFNB1 EGFR EHD1 EHD2 EID1 EIF1 EIF3B EIF3F EIF3I EIF3M EIF4B EIF4EBP2 ELAPOR1 ELF1 ELF5 ELOVL4 ELOVL7 EMB EMC2 EMD EMP1 EMP2 EMP3 ENDOD1 ENKUR ENPP4 ENPP5 ENTPD6 ENTREP3 EOLA2 EPCAM EPDR1 EPHA2 EPHX1 EPHX4 EPS15L1 EPS8L1 EPS8L3 EPSTI1 ERCC4 EREG ERICH3 ERMP1 ERN1 ERRFI1 ESRRG ETAA1 ETHE1 ETNK2 ETS1 ETS2 EVC EVL EXD2 EXOSC10 EXOSC6 EXPH5 EXTL2 F2R F2RL1 FA2H FAAP100 FAF1 FAIM FAM107B FAM110A FAM110C FAM111A FAM111B FAM120B FAM120C FAM13A FAM151B FAM174A FAM193B FAM216B FAM227A FAM229B FAM234B FAM3B FAM50B FAM53C FAM81A FAM81B FAM8A1 FANCE FANCF FANK1 FAS FBXO4 FBXO45 FBXO48 FCGBP FCHSD1 FDPS FDXR FECH FEM1B FERMT2 FERRY3 FEZ1 FGD6 FGF13 FGF2 FGFR1 FGR FHAD1 FHDC1 FHIP1B FHIP2B FHIT FHL1 FHL2 FITM2 FLACC1 FLNA FLNB FLOT1 FMNL2 FMO2 FMO3 FMO5 FN3KRP FNDC3B FOLR3 FOXC1 FOXC2 FOXJ1 FOXK1 FOXN4 FOXO3 FOXP4 FOXRED2 FPGT FRK FRMD6 FRY FSCN1 FST FSTL3 FUCA1 FUNDC1 FUT1 FUT3 FXYD2 FXYD3 FXYD5 FYB1 FZD10 G0S2 GAB1 GABBR1 GABRB3 GABRE GALC GALNT4 GALNT7 GARS1 GASK1B GATA6 GATAD2A GATAD2B GBP3 GBP6 GCA GCLM GCNT2 GCNT4 GDA GDF15 GDI1 GET1 GFOD1 GIGYF1 GJA1 GJB3 GJC1 GLCCI1 GLCE GLI3 GLIPR2 GLIS2 GLIS3 GLRB GLRX2 GM2A GMEB1 GMNN GNA15 GOLIM4 GOLM1 GPAM GPAT4 GPATCH4 GPD1L GPNMB GPR143 GPR153 GPR157 GPR176 GPR87 GPRASP3 GPRC5A GPX1 GPX4 GRAMD1C GRAMD2B GRB10 GRB7 GREM1 GRHL2 GRHL3 GRINA GRIP1 GRK2 GRK5 GRPEL2 GSDME GSPT2 GSTA1 GSTA2 GSTA4 GTF2IRD1 GTPBP2 GUCY1A1 GUK1 H1-0 H2AX H2AZ1 H2BC11 H2BC18 H2BC6 H4C16 H4C8 HACD3 HACD4 HAPLN3 HAS2 HAS3 HAT1 HAUS6 HBEGF HDAC1 HEATR3 HEATR5A HECA HENMT1 HERC6 HEXIM1 HGD HHEX HIGD1A HIP1 HIVEP1 HK2 HKDC1 HLA-A HLA-DPA1 HLA-DQA1 HLA-DRA HLA-DRB1 HLA-DRB5 HMG20B HMGA1 HMGA2 HMGB2 HMGCL HMGCS1 HMGN3 HMGN4 HMGN5 HMSD HNF4G HNRNPDL HNRNPH1 HNRNPH3 HOATZ HOXB3 HP1BP3 HPCAL1 HR HS3ST1 HS3ST3B1 HS6ST2 HSD11B1 HSPA1A HSPA1B HSPA6 HSPA8 HSPB1 HSPB8 HTATIP2 HTR1D HTR7 IDE IDH1 IER3 IFFO2 IFI27 IFI44 IFI6 IFNLR1 IFT22 IFT25 IFT27 IFT38 IFT56 IFT70A IFT70B IFT81 IGF1R IGFBP3 IGSF8 IKZF2 IL17RE IL1A IL1B IL1RN IL32 IL33 IL36A IL36G IL36RN IL5RA ILDR1 IMMP2L IMPDH2 INHBB INPP5A INPP5D INSIG1 INSIG2 INSR INTS7 IPMK IPO5 IQANK1 IQUB IRAG2 IRAK1 IRAK2 IRAK3 IRF5 IRF6 IRS2 IRX2 ITGA2 ITGA3 ITGA5 ITGA6 ITGB1 ITGB3 ITGB4 ITGB5 ITPR3 ITPRIP IVL JAG1 JAGN1 JAK1 JARID2 JHY JKAMP JMJD6 JOSD1 JRKL JUN JUP KCNC4 KCNMA1 KCNN4 KCNS3 KCP KCTD12 KDM5D KDM7A KIAA0040 KIAA1217 KIAA1549 KICS2 KIF11 KIF26B KIF27 KIF3A KIFC3 KIRREL1 KIT KITLG KLF11 KLF12 KLF16 KLF6 KLF7 KLHL11 KLHL13 KLHL21 KLHL29 KLHL6 KLHL8 KLK1 KLK10 KLK12 KMT5A KNL1 KPNA2 KPNA5 KRCC1 KRT16 KRT17 KRT23 KRT4 KRT7 KRT78 KRT80 LACC1 LACTB2 LAD1 LAMA1 LAMA3 LAMB3 LAMC2 LAP3 LBH LCA5 LCA5L LCMT2 LCN2 LCP1 LDAH LDLR LDLRAD1 LEMD2 LENG8 LGR4 LHFPL2 LIG4 LIPG LIPH LITAF LLGL2 LMBR1L LMBRD2 LMLN LMO2 LMO7 LMTK2 LOC102724428 LONRF1 LPAR5 LPCAT4 LPIN1 LPIN2 LPXN LRAT LRATD1 LRG1 LRMDA LRP10 LRP6 LRRC10B LRRC42 LRRC59 LRRC75B LRRC8A LRRC8C LRRIQ3 LRRK2 LSM11 LTBP1 LTBP4 LUC7L LY6D LYPD3 LYPLAL1 LYSMD3 LYZ MAFF MAFG MAGED1 MAGEF1 MAK MAL2 MALT1 MAN1C1 MANSC1 MAP1A MAP1B MAP1LC3B MAP3K19 MAP3K21 MAP3K6 MAP3K8 MAP3K9 MAP4K3 MAP4K4 MAP6 MAP9 MAPK13 MAPK3 MAPK7 MAPK8IP1 MAPKAPK2 MAPKBP1 MARCHF5 MARCKSL1 MARF1 MARK4 MAT2B MB MBD1 MBD2 MBTPS2 MCCC1 MCEE MCIDAS MCM3 MCOLN3 MCRIP1 MDFIC MDGA1 MED10 MED13L MEF2D MEGF6 MEGF9 MELK MERTK MET METRNL METTL17 METTL22 MEX3B MEX3C MFGE8 MFHAS1 MICA MICAL2 MICALL1 MID1 MID1IP1 MINDY4 MINK1 MIPEP MIS18A MKKS MKX MLF1 MLX MME MMP1 MMP10 MMP13 MMP14 MNS1 MNT MOCS3 MORC3 MORN1 MORN2 MORN5 MOSPD1 MPP3 MPRIP MROH1 MROH9 MRPL20 MRPL35 MRPL50 MRPS15 MRPS33 MRPS5 MS4A8 MSANTD3 MSH2 MSL1 MSMB MSN MSRA MT1E MT2A MTARC1 MTCH1 MTHFD1L MTMR11 MTRES1 MTSS1 MTX3 MUC1 MUC13 MUC15 MUC21 MX1 MXD1 MYADM MYB MYC MYD88 MYEOV MYL12A MYL12B MYLIP MYO9B NAA20 NABP1 NACA NADK NAIP NAPEPLD NAT1 NAT9 NBEA NBEAL2 NBPF14 NBPF19 NBPF26 NBPF3 NBPF8 NCEH1 NCF1 NCOA1 NCOA7 NCOR2 NDE1 NDRG1 NDRG2 NDRG4 NDUFA12 NDUFA5 NDUFA8 NDUFAF1 NDUFC2-KCTD14 NECTIN1 NECTIN4 NEDD9 NEK10 NEK2 NEK5 NEU3 NEURL3 NFE2L1 NFIL3 NFKBID NFKBIE NGFR NHLRC3 NIBAN1 NIBAN2 NID1 NIPAL3 NIPAL4 NLRC5 NLRP1 NMB NME5 NMI NOLC1 NPC1 NPEPPS NPR3 NQO1 NR1D1 NR1H2 NR1I3 NR2C1 NR2F2 NR4A1 NRBP2 NRG1 NSF NSG1 NSL1 NSMAF NSMCE3 NSMF NSUN2 NSUN3 NSUN5 NT5DC3 NTAQ1 NUAK1 NUAK2 NUCB2 NUDT11 NUDT6 NUPR1 NWD1 NXN NXT2 OASL OBSL1 ODAD2 ODAD4 OGA OGFRL1 OLR1 OPTN OSBP2 OSBPL2 OSBPL6 OSBPL8 OSCP1 OSER1 OSGEPL1 OSMR OTX1 OVOL1 OXSR1 P2RY1 PAAF1 PABPC1L PACRGL PACS2 PADI1 PAFAH1B1 PALMD PANK4 PAQR4 PARD3 PARM1 PARP12 PARP14 PARP15 PATL1 PBX1 PBX3 PCBP2 PCDH1 PCDH9 PCIF1 PCNA PCOLCE2 PCSK4 PCTP PCYOX1 PCYOX1L PDCD6 PDE10A PDE6B PDE9A PDGFA PDGFC PDLIM7 PDXP PDZK1IP1 PEA15 PEG10 PELI1 PELI2 PEMT PER3 PFN1 PGBD4 PGLYRP3 PHACTR4 PHEX PHF1 PHF6 PHGDH PHIP PHLDA1 PHLDA3 PHLDB2 PHTF1 PHYHIP PI3 PI4K2A PICALM PID1 PIEZO1 PIGM PIGP PIGX PIK3IP1 PIM1 PIP PIP5K1B PISD PITPNM2 PITPNM3 PKDCC PKP1 PLAT PLAU PLAUR PLBD1 PLCB1 PLCD3 PLCG2 PLCH1 PLCH2 PLD2 PLEC PLEK2 PLEKHG1 PLEKHG3 PLEKHG5 PLEKHM1 PLEKHM2 PLEKHO1 PLEKHO2 PLEKHS1 PLIN2 PLK2 PLK3 PLK4 PLP2 PLPP3 PLPPR3 PLS1 PLS3 PLSCR3 PLXDC2 PLXNA1 PLXNA2 PMEPA1 PMM1 PNLDC1 PNLIPRP3 POGLUT3 POLR1E POLR2K POMP PON3 POP4 POP5 PORCN PPARA PPARD PPARG PPARGC1B PPIL3 PPIL6 PPL PPM1H PPP1R12C PPP1R14C PPP1R15A PPP1R18 PPP1R3B PPP1R7 PPP2R2C PPP2R5B PPP4R4 PPRC1 PPTC7 PRADC1 PRAG1 PRDM4 PREB PRICKLE2 PRIM2 PRIMPOL PRKAA2 PRKAG2 PRKAR2B PRMT2IP PRMT6 PRNP PROM1 PRPF3 PRPS1 PRPSAP1 PRR15 PRR29 PRSS22 PRSS23 PRSS8 PRUNE2 PSAT1 PSCA PSIP1 PSMA4 PSMD10 PSORS1C1 PTAR1 PTCHD4 PTER PTGER4 PTGFR PTGS2 PTHLH PTK2B PTK6 PTP4A3 PTPN12 PTPN14 PTPN20 PTPRG PTPRK PTPRM PUDP PURA PURB PXDC1 PXN PYGB QKI R3HCC1L R3HDM4 RAB11FIP2 RAB17 RAB28 RAB32 RAB36 RAB37 RAB40B RAB6A RAB8B RABL2A RAC2 RAC3 RACK1 RAD51AP1 RAD51C RAD54L2 RAI14 RANBP6 RAP1B RAP2B RAPGEF3 RAPGEFL1 RASA1 RASA2 RASA3 RASA4 RASD1 RASGEF1B RASSF3 RASSF5 RASSF8 RASSF9 RBBP8 RBBP9 RBCK1 RBM12B RBM17 RBM22 RBM24 RBM25 RBM28 RBM43 RCAN1 RCBTB2 RCOR1 RDH13 RECQL4 REEP4 RELA RELB REPIN1 RERG REXO5 RFX3 RFX5 RFXAP RGL2 RGMA RGPD5 RGPD8 RGS10 RGS22 RHBDF1 RHBDF2 RHCG RHOB RHOG RHOU RHOV RIC8B RIDA RIOK3 RIPOR1 RIPOR2 RMI1 RNASE1 RNASE4 RNF144B RNF146 RNF19B RNF222 RNF44 RNH1 RNPC3 RNPS1 ROBO3 ROPN1L RORA RORC RPA2 RPAP3 RPGRIP1L RPL10 RPL10A RPL11 RPL13A RPL18A RPL19 RPL21 RPL23 RPL24 RPL26 RPL3 RPL32 RPL41 RPL5 RPL7A RPL8 RPL9 RPLP0 RPLP1 RPP25 RPS11 RPS12 RPS16 RPS18 RPS2 RPS21 RPS27 RPS3 RPS4X RPS4Y1 RPS5 RPS6 RPS6KB2 RPS8 RPS9 RRAD RRAGC RRAS RRAS2 RRP1 RRP9 RSPH3 RSPH4A RSPH9 RSRC2 RTKN2 RTN4R RTP4 RTTN RWDD2B RXYLT1 S100A12 S100A14 S100A16 S100A4 S100A8 SAA1 SAA2 SACK1F SACK1G SACK1H SAFB2 SAMD4A SAMD9 SAMHD1 SANBR SAP130 SAP30 SARS1 SAXO2 SAXO6 SBNO2 SCAND3 SCCPDH SCD SCEL SCG5 SCGB2A1 SCMH1 SCOC SDC1 SDC2 SDCBP SDHAF3 SDHAF4 SDHB SELENBP1 SELENOP SEMA3B SEMA5A SEMA6A SEMA6D SEMA7A SENP7 SEPSECS SERGEF SERINC2 SERINC5 SERPINB2 SERPINE1 SERPINE2 SERPINH1 SERPINI1 SERTAD3 SESN1 SFXN5 SGMS1 SGO2 SGPP2 SH2D3A SH2D5 SH3BGRL2 SH3BGRL3 SH3BP2 SH3PXD2A SH3TC1 SHC1 SHROOM3 SIGIRR SIK1 SIN3B SIPA1L1 SIX1 SIX4 SKI SKIL SKP2 SLBP SLC10A6 SLC12A2 SLC15A1 SLC16A14 SLC16A9 SLC1A3 SLC20A1 SLC20A2 SLC22A15 SLC22A4 SLC23A2 SLC25A20 SLC25A25 SLC25A37 SLC25A4 SLC25A43 SLC25A5 SLC25A6 SLC26A2 SLC26A6 SLC26A9 SLC29A1 SLC29A2 SLC2A10 SLC2A12 SLC2A3 SLC34A2 SLC35A3 SLC35B3 SLC35D1 SLC35F2 SLC38A2 SLC38A5 SLC39A14 SLC3A2 SLC40A1 SLC44A3 SLC46A1 SLC46A3 SLC4A4 SLC52A3 SLC60A2 SLC6A14 SLC6A15 SLC6A20 SLC6A8 SLC75A1 SLC7A1 SLC7A2 SLC9A2 SLC9A4 SLC9A8 SLCO4A1 SLCO4C1 SLF2 SLFN11 SLFN12 SLFN13 SLITRK6 SMAD5 SMAD7 SMARCA2 SMDT1 SMIM10L1 SMIM22 SMN1 SMOX SMURF1 SMYD3 SNAI2 SNTN SNX2 SNX33 SNX4 SNX9 SOCS2 SOCS3 SOCS4 SOD1 SOWAHC SOX2 SOX21 SOX9 SPACA9 SPAG16 SPAG6 SPAG9 SPATA13 SPATA17 SPATA18 SPATA6 SPATA7 SPECC1 SPEF2 SPIN4 SPIRE1 SPMIP1 SPMIP6 SPOCD1 SPOCK1 SPOCK3 SPP1 SPPL3 SPRR1B SPRR2A SPRR2D SPRR3 SPRYD7 SRC SRD5A2 SREBF1 SRF SRGAP2 SRP9 SRPX2 SRRM2 SRSF6 ST14 ST3GAL1 ST3GAL3 ST6GALNAC1 ST6GALNAC5 ST8SIA4 STAM STARD3 STAT5B STEAP2 STEAP4 STIL STK10 STK24 STK32A STK38L STMND1 STMP1 STOML3 STON1 STOX1 STRIP1 STRIP2 STRN STX11 STX1A SULT2B1 SUN1 SURF1 SUSD6 SVIL SWAP70 SWT1 SYAP1 SYBU SYDE2 SYK SYT7 SYTL5 TAF4B TAF5L TAF9B TANC1 TBC1D1 TBC1D16 TBC1D2 TBC1D8B TBCEL TCEA3 TCEANC2 TCERG1 TCIM TCP11 TCTN1 TDP1 TEAD3 TEAD4 TEC TECPR2 TEF TEKT1 TENT5A TENT5B TENT5C TESK2 TEX26 TEX9 TFAP2A TG TGFB1 TGFB1I1 TGFBR2 TGM1 TGM2 TGM5 THBD THBS1 THBS3 THG1L THSD1 THSD4 TICAM1 TIGAR TIMM10 TIMM17A TIMP2 TIMP3 TINAGL1 TINCR TIPE1 TIPIN TJP2 TLR1 TLR2 TLR5 TM4SF1 TMA7 TMBIM1 TMC7 TMCC3 TMEM106C TMEM123 TMEM129 TMEM132A TMEM143 TMEM144 TMEM14A TMEM14B TMEM14C TMEM156 TMEM158 TMEM17 TMEM171 TMEM230 TMEM231 TMEM232 TMEM259 TMEM263 TMEM37 TMEM47 TMEM50B TMEM51 TMEM67 TMEM68 TMEM71 TMPO TMPRSS2 TMSB10 TMT1A TMTC4 TNFAIP3 TNFRSF10D TNFRSF11A TNFRSF12A TNFRSF14 TNFRSF19 TNFSF10 TNIP1 TNK2 TNNT1 TOB1 TOMM40L TOR4A TOX3 TP53BP2 TP53INP1 TP63 TPBG TPM1 TPM4 TPMT TPPP TPPP3 TRANK1 TRIAP1 TRIB1 TRIB3 TRIM11 TRIM2 TRIM24 TRIM25 TRIM31 TRIM55 TRIM6 TRIM68 TRIM8 TRIP10 TRIP13 TRIT1 TRMO TRPV3 TRUB1 TSC1 TSC22D2 TSHZ3 TSPAN1 TSPAN13 TSPAN19 TSPAN9 TSPYL4 TST TTC13 TTC29 TTC3 TTC32 TTC7B TUBA1A TUBB4B TUBB6 TUBD1 TUFT1 TWF2 TWIST1 TXLNA TXN TXNIP U2AF1 U2AF2 UAP1 UAP1L1 UBA6 UBALD2 UBAP1 UBASH3B UBE2B UBE2E2 UBE2I UBE2Q2 UBE2T UBL7 UBR4 UBTD2 UBXN10 UCP2 UFC1 UGCG UNC119B UNC13B UNC13D UNC45A UNC5B UPP1 UPRT UQCC2 UQCRC1 USP12 USP18 USP2 USP32 USP35 UST UTP14C UTP20 UTP3 UVSSA VAC14 VASN VAT1 VAV2 VAV3 VDAC2 VEGFA VGLL3 VIM VLDLR VMA21 VNN1 VSIR VSTM2L VTCN1 VWA1 VWA3B VWA5A VWCE WAC WARS1 WASF2 WASL WDCP WDR1 WDR31 WDR49 WDR59 WDR93 WEE1 WIPF2 WNK2 WNT7A WSB1 XDH XKRX XPO6 YAE1 YARS1 YBEY ZBTB17 ZBTB34 ZBTB41 ZBTB43 ZBTB44 ZBTB7A ZBTB7C ZC2HC1C ZDBF2 ZEB1 ZFAND2A ZFAND2B ZFP28 ZFP3 ZFP36 ZFP36L1 ZFP36L2 ZFYVE21 ZFYVE9 ZKSCAN1 ZMAT3 ZMIZ1 ZMYND10 ZNF107 ZNF132 ZNF189 ZNF195 ZNF207 ZNF212 ZNF214 ZNF234 ZNF260 ZNF274 ZNF277 ZNF316 ZNF331 ZNF334 ZNF33A ZNF365 ZNF37A ZNF384 ZNF385A ZNF418 ZNF420 ZNF429 ZNF43 ZNF436 ZNF439 ZNF440 ZNF449 ZNF474 ZNF484 ZNF503 ZNF507 ZNF540 ZNF559 ZNF573 ZNF596 ZNF598 ZNF608 ZNF614 ZNF652 ZNF692 ZNF704 ZNF717 ZNF718 ZNF777 ZNF780B ZNF83 ZNF841 ZNG1C ZSCAN31 ZSWIM6 ZSWIM8 ZWINT ZYX
Column: 12859_2019_2805_MOESM2_ESM.txt--Tracking_ID; 12859_2019_2805_MOESM2_ESM.txt--gene_id
Caption: to 500 μg/mL (19.8 nmol) BAP (Additional file 1) resulted in differential regulation of **2**  HBEC mRNA list. List of differentially expressed mRNA in HBEC after treatment with BAP. (TXT 336 kb)

Genes (2077): A4GALT AARS1 AASS AATF ABCA12 ABCD3 ABCG1 ABHD11 ABLIM3 ABRACL ACADVL ACBD7 ACOT8 ACP3 ACP7 ACSL1 ACSL4 ACSS1 ACTB ACTN1 ACVR1 ACVR1B ADAM17 ADAM19 ADAM8 ADAMTS1 ADGRF1 ADGRF4 ADH1C ADH7 ADI1 ADM ADRB2 AFAP1 AFAP1L1 AFF1 AGA AGAP3 AGL AGR2 AGR3 AIFM1 AK7 AK9 AKAP11 AKAP12 AKAP17A AKIP1 AKIRIN2 AKR1B10 AKT3 ALDH18A1 ALDH1A1 ALDH3A1 ALG8 ALMS1 ALOX15B ALS2CL AMACR AMD1 AMIGO2 AMOT AMPD3 AMZ2 ANAPC13 ANKEF1 ANKLE2 ANKRD16 ANKRD22 ANKRD36C ANKRD45 ANKRD65 ANKRD66 ANLN ANO9 ANP32B ANTXR1 ANXA1 ANXA3 AP1G2 AP1M1 AP5B1 AP5Z1 APBB2 APEX2 APH1A APOBEC3A APOBEC3C APOL6 APP ARAP3 AREG ARG2 ARHGAP10 ARHGAP18 ARHGAP23 ARHGAP40 ARHGAP42 ARHGDIB ARHGEF1 ARHGEF10 ARHGEF10L ARHGEF3 ARHGEF4 ARHGEF5 ARK2C ARL4C ARL4D ARL6 ARL6IP5 ARLN ARMC3 ARPC2 ARRB1 ARRDC2 ARSJ ARTN ARV1 ASAP1 ASB1 ASRGL1 ATF1 ATF4 ATG2A ATG9B ATN1 ATOSB ATP13A4 ATP2B4 ATP6V0D2 ATP7A ATPAF1 ATPSCKMT ATXN7L3B AUP1 AVEN AVPI1 AXIN2 AXL B3GNT6 B4GALNT3 B4GALT3 BACH2 BAHD1 BAIAP2L1 BARX2 BASP1 BBOF1 BBS10 BCAR1 BCAR3 BCAS1 BCL2 BCL2L11 BCL7B BCR BHLHE40 BICDL2 BIRC3 BMAL2 BMF BMP2 BMP3 BMP4 BMPR1B BNC1 BOLA1 BORCS7 BPIFA1 BPIFA2 BPIFB1 BPNT1 BRD1 BRD4 BRI3BP BSG BTG3 BTN2A2 C11orf16 C11orf96 C1orf141 C1orf87 C2CD4A C2orf92 C3orf52 C4orf33 C5AR1 C5orf15 C6orf118 C6orf132 C6orf141 C7orf57 C9orf152 CA12 CA13 CAAP1 CACNB1 CACNG6 CAMK2N1 CAMKK1 CAMKK2 CAMSAP2 CAPG CAPN14 CAPRIN2 CAPS CAPS2 CAPSL CARD11 CARMIL1 CARMIL3 CARNMT1 CASP7 CATSPERE CAVIN1 CBLC CBR1 CCDC125 CCDC134 CCDC138 CCDC160 CCDC190 CCDC34 CCDC68 CCDC71L CCDC74A CCDC74B CCDC93 CCL20 CCL28 CCN1 CCNB1IP1 CCNG2 CCNL1 CCNL2 CCNO CCP110 CCSAP CD109 CD14 CD4 CD63 CD74 CDC20B CDC25B CDC42BPB CDC42EP1 CDC42EP2 CDC45 CDCP1 CDH13 CDH3 CDK1 CDK10 CDK16 CDK18 CDK5RAP3 CDKL4 CDKL5 CDKN2C CDS1 CEACAM7 CEBPB CELSR2 CENPM CENPW CEP120 CEP126 CEP41 CEP78 CERKL CES1 CETN2 CFAP107 CFAP144 CFAP161 CFAP20 CFAP206 CFAP221 CFAP263 CFAP300 CFAP418 CFAP43 CFAP44 CFAP47 CFAP53 CFAP54 CFAP65 CFAP77 CFAP95 CFAP96 CFB CFTR CGN CHCHD1 CHCHD6 CHI3L1 CHIC1 CHN2 CHST1 CHST15 CHST2 CHST3 CHST6 CHST9 CIAO2A CIBAR2 CILK1 CIMAP3 CIMIP1 CIMIP6 CIPC CISD2 CITED4 CKAP2 CKAP4 CKMT1A CLASRP CLCA4 CLCN4 CLDN1 CLDN10 CLDN3 CLDN4 CLDN8 CLIC4 CLIC6 CLIP1 CLIP2 CLK1 CLK2 CLMP CLXN CMIP CMSS1 CMTM3 CNBP CNGA4 CNKSR1 CNKSR3 CNN2 CNOT12 COA6 COG6 COL12A1 COL21A1 COL5A2 COL7A1 COLGALT1 COMMD8 COQ8A CORO1A CORO1C COX18 COXFA4L3 CP CPA4 CPQ CRABP2 CRACDL CRCT1 CREB3L1 CRIP1 CRISPLD1 CROT CRTAP CRYAB CRYBG2 CSGALNACT2 CSNK1D CSNK1E CSRNP1 CST6 CSTB CSTF1 CSTF2T CTC1 CTDSP2 CTIF CTNNAL1 CTSH CTSO CWC25 CXADR CXCL1 CXCL5 CXCL6 CYB561 CYB5A CYBA CYP1A1 CYP1B1 CYP24A1 CYP26B1 CYP2B6 CYP2R1 CYP39A1 CYP3A5 CYP4F12 CYP4V2 CYP4X1 CYP51A1 CYRIA DAB2 DAB2IP DAPK3 DAW1 DBN1 DCBLD2 DCLK1 DCP1B DCXR DDB2 DDX39A DDX3Y DDX6 DEDD2 DENND11 DENND2C DENND3 DENND4B DEPDC1B DEPDC7 DEPTOR DGCR6L DHRS3 DHX34 DHX57 DIAPH2 DIP2A DIP2B DISP1 DKK1 DKK3 DLC1 DLST DMKN DMXL2 DNAAF2 DNAAF6 DNAH3 DNAH5 DNAH6 DNAI2 DNAI4 DNAI7 DNAJB1 DNAJC1 DNAJC12 DNAJC22 DNAJC6 DOCK1 DOCK5 DPCD DPF1 DPH7 DRC1 DRC11 DRC7 DRC8 DSC3 DSG2 DSG3 DST DTHD1 DTWD2 DUOX2 DUSP1 DUSP10 DUSP19 DUSP2 DUSP4 DUSP5 DUSP7 DVL1 DYDC2 DYNC2LI1 DYNLL1 DYNLL2 DYNLRB2 DYNLT1 DYNLT5 DZIP3 E2F7 EBP ECHDC1 ECM1 EDA2R EDEM3 EDIL3 EDN1 EEF2K EFCAB10 EFCAB6 EFHB EFHC2 EFNB1 EGFR EHD1 EHD2 EID1 EIF1 EIF3B EIF3F EIF3I EIF3M EIF4B EIF4EBP2 ELAPOR1 ELF1 ELF5 ELOVL4 ELOVL7 EMB EMC2 EMD EMP1 EMP2 EMP3 ENDOD1 ENKUR ENPP4 ENPP5 ENTPD6 ENTREP3 EOLA2 EPCAM EPDR1 EPHA2 EPHX1 EPHX4 EPS15L1 EPS8L1 EPS8L3 EPSTI1 ERCC4 EREG ERICH3 ERMP1 ERN1 ERRFI1 ESRRG ETAA1 ETHE1 ETNK2 ETS1 ETS2 EVC EVL EXD2 EXOSC10 EXOSC6 EXPH5 EXTL2 F2R F2RL1 FA2H FAAP100 FAF1 FAIM FAM107B FAM110A FAM110C FAM111A FAM111B FAM120B FAM120C FAM13A FAM151B FAM174A FAM193B FAM216B FAM227A FAM229B FAM234B FAM3B FAM50B FAM53C FAM81A FAM81B FAM8A1 FANCE FANCF FANK1 FAS FBXO4 FBXO45 FBXO48 FCGBP FCHSD1 FDPS FDXR FECH FEM1B FERMT2 FERRY3 FEZ1 FGD6 FGF13 FGF2 FGFR1 FGR FHAD1 FHDC1 FHIP1B FHIP2B FHIT FHL1 FHL2 FITM2 FLACC1 FLNA FLNB FLOT1 FMNL2 FMO2 FMO3 FMO5 FN3KRP FNDC3B FOLR3 FOXC1 FOXC2 FOXJ1 FOXK1 FOXN4 FOXO3 FOXP4 FOXRED2 FPGT FRK FRMD6 FRY FSCN1 FST FSTL3 FUCA1 FUNDC1 FUT1 FUT3 FXYD2 FXYD3 FXYD5 FYB1 FZD10 G0S2 GAB1 GABBR1 GABRB3 GABRE GALC GALNT4 GALNT7 GASK1B GATA6 GATAD2A GATAD2B GBP3 GBP6 GCA GCLM GCNT2 GCNT4 GDA GDF15 GDI1 GET1 GFOD1 GIGYF1 GJA1 GJB3 GJC1 GLCCI1 GLCE GLI3 GLIPR2 GLIS2 GLIS3 GLRB GLRX2 GM2A GMEB1 GMNN GNA15 GOLIM4 GOLM1 GPAM GPAT4 GPATCH4 GPD1L GPNMB GPR143 GPR153 GPR157 GPR176 GPR87 GPRASP3 GPRC5A GPX1 GPX4 GRAMD1C GRAMD2B GRB10 GRB7 GREM1 GRHL2 GRHL3 GRINA GRIP1 GRK2 GRK5 GRPEL2 GSDME GSPT2 GSTA1 GSTA2 GSTA4 GTF2IRD1 GTPBP2 GUCY1A1 GUK1 H1-0 H2AX H2AZ1 H2BC11 H2BC18 H4C16 H4C8 HACD3 HACD4 HAPLN3 HAS2 HAS3 HAT1 HAUS6 HBEGF HDAC1 HEATR3 HEATR5A HECA HENMT1 HERC6 HEXIM1 HGD HHEX HIGD1A HIP1 HIVEP1 HK2 HKDC1 HLA-A HLA-DPA1 HLA-DQA1 HLA-DRA HLA-DRB1 HLA-DRB5 HMG20B HMGA1 HMGA2 HMGB2 HMGCL HMGCS1 HMGN3 HMGN4 HMGN5 HMSD HNF4G HNRNPDL HNRNPH1 HNRNPH3 HOATZ HOXB3 HP1BP3 HPCAL1 HR HS3ST1 HS3ST3B1 HS6ST2 HSD11B1 HSPA1A HSPA1B HSPA6 HSPA8 HSPB1 HSPB8 HTATIP2 HTR1D HTR7 IDE IDH1 IER3 IFFO2 IFI27 IFI44 IFI6 IFNLR1 IFT22 IFT25 IFT27 IFT38 IFT56 IFT70A IFT81 IGF1R IGFBP3 IGSF8 IKZF2 IL17RE IL1A IL1B IL1RN IL32 IL33 IL36A IL36G IL36RN IL5RA ILDR1 IMMP2L IMPDH2 INHBB INPP5A INPP5D INSIG1 INSIG2 INSR INTS7 IPMK IPO5 IQANK1 IQUB IRAG2 IRAK1 IRAK2 IRAK3 IRF5 IRF6 IRS2 IRX2 ITGA2 ITGA3 ITGA5 ITGA6 ITGB1 ITGB3 ITGB4 ITGB5 ITPR3 ITPRIP IVL JAG1 JAGN1 JAK1 JARID2 JHY JKAMP JMJD6 JOSD1 JRKL JUN JUP KCNC4 KCNMA1 KCNN4 KCNS3 KCP KCTD12 KDM5D KDM7A KIAA0040 KIAA1217 KIAA1549 KICS2 KIF11 KIF26B KIF27 KIF3A KIFC3 KIRREL1 KIT KITLG KLF11 KLF12 KLF16 KLF6 KLF7 KLHL11 KLHL13 KLHL21 KLHL29 KLHL6 KLHL8 KLK1 KLK10 KLK12 KMT5A KNL1 KPNA2 KPNA5 KRCC1 KRT16 KRT17 KRT23 KRT4 KRT7 KRT78 KRT80 LACC1 LACTB2 LAD1 LAMA1 LAMA3 LAMB3 LAMC2 LAP3 LBH LCA5 LCA5L LCMT2 LCN2 LCP1 LDAH LDLR LDLRAD1 LEMD2 LENG8 LGR4 LHFPL2 LIG4 LIPG LIPH LITAF LLGL2 LMBR1L LMBRD2 LMLN LMO2 LMO7 LMTK2 LONRF1 LPAR5 LPCAT4 LPIN1 LPIN2 LPXN LRAT LRATD1 LRG1 LRMDA LRP10 LRP6 LRRC10B LRRC42 LRRC59 LRRC75B LRRC8A LRRC8C LRRIQ3 LRRK2 LSM11 LTBP1 LTBP4 LUC7L LY6D LYPD3 LYPLAL1 LYSMD3 LYZ MAFF MAFG MAGED1 MAGEF1 MAK MAL2 MALT1 MAN1C1 MANSC1 MAP1A MAP1B MAP1LC3B MAP3K19 MAP3K6 MAP3K8 MAP3K9 MAP4K3 MAP4K4 MAP6 MAP9 MAPK13 MAPK3 MAPK7 MAPK8IP1 MAPKAPK2 MAPKBP1 MARCKSL1 MARF1 MARK4 MAT2B MB MBD1 MBD2 MBTPS2 MCCC1 MCEE MCIDAS MCM3 MCOLN3 MCRIP1 MDFIC MDGA1 MED10 MED13L MEF2D MEGF6 MEGF9 MELK MERTK MET METRNL METTL17 METTL22 MEX3B MEX3C MFGE8 MFHAS1 MICA MICAL2 MICALL1 MID1 MID1IP1 MINDY4 MINK1 MIPEP MIS18A MKKS MKX MLF1 MLX MME MMP1 MMP10 MMP13 MMP14 MNS1 MNT MOCS3 MORC3 MORN1 MORN2 MORN5 MOSPD1 MPP3 MPRIP MROH1 MROH9 MRPL20 MRPL35 MRPL50 MRPS15 MRPS33 MRPS5 MS4A8 MSANTD3 MSANTD3-TMEFF1 MSH2 MSL1 MSMB MSN MSRA MT1E MT2A MTCH1 MTHFD1L MTMR11 MTRES1 MTSS1 MTX3 MUC1 MUC13 MUC15 MUC21 MX1 MXD1 MYADM MYB MYC MYD88 MYEOV MYL12A MYL12B MYLIP MYO9B NAA20 NABP1 NACA NADK NAIP NAPEPLD NAT1 NAT9 NBEA NBEAL2 NBPF14 NBPF19 NBPF26 NBPF3 NBPF8 NCEH1 NCF1 NCOA1 NCOA7 NCOR2 NDE1 NDRG1 NDRG2 NDRG4 NDUFA12 NDUFA5 NDUFA8 NDUFAF1 NDUFC2-KCTD14 NECTIN1 NECTIN4 NEDD9 NEK10 NEK2 NEK5 NEU3 NEURL3 NFE2L1 NFIL3 NFKBID NFKBIE NGFR NHLRC3 NIBAN1 NIBAN2 NID1 NIPAL3 NIPAL4 NLRC5 NLRP1 NMB NME5 NMI NOLC1 NPC1 NPEPPS NPR3 NQO1 NR1D1 NR1H2 NR1I3 NR2C1 NR2F2 NR4A1 NRBP2 NRG1 NSF NSG1 NSL1 NSMAF NSMCE3 NSMF NSUN2 NSUN3 NSUN5 NT5DC3 NTAQ1 NUAK1 NUAK2 NUCB2 NUDT11 NUDT6 NUPR1 NWD1 NXN NXT2 OASL OBSL1 ODAD2 ODAD4 OGA OGFRL1 OLR1 OPTN OSBP2 OSBPL2 OSBPL6 OSBPL8 OSCP1 OSER1 OSGEPL1 OSMR OTX1 OVOL1 OXSR1 P2RY1 PAAF1 PABPC1L PACRGL PACS2 PADI1 PAFAH1B1 PALM2AKAP2 PALMD PANK4 PAQR4 PARD3 PARM1 PARP12 PARP14 PARP15 PATL1 PBX1 PBX3 PCBP2 PCDH1 PCDH9 PCIF1 PCNA PCOLCE2 PCSK4 PCTP PCYOX1 PCYOX1L PDCD6 PDE10A PDE6B PDE9A PDGFA PDGFC PDK3 PDLIM7 PDXP PDZK1IP1 PEA15 PEG10 PELI1 PELI2 PEMT PER3 PFN1 PGBD4 PGLYRP3 PHACTR4 PHEX PHF1 PHF6 PHGDH PHIP PHLDA1 PHLDA3 PHLDB2 PHTF1 PHYHIP PI3 PI4K2A PICALM PID1 PIEZO1 PIGM PIGP PIGX PIK3IP1 PIM1 PIP PIP5K1B PISD PITPNM2 PITPNM3 PKDCC PKP1 PLAT PLAU PLAUR PLBD1 PLCB1 PLCD3 PLCG2 PLCH1 PLCH2 PLD2 PLEC PLEK2 PLEKHG1 PLEKHG3 PLEKHG5 PLEKHG7 PLEKHM1 PLEKHM2 PLEKHO1 PLEKHO2 PLEKHS1 PLIN2 PLK2 PLK3 PLK4 PLP2 PLPP3 PLPPR3 PLS1 PLS3 PLXDC2 PLXNA1 PLXNA2 PMEPA1 PMM1 PNLDC1 PNLIPRP3 POGLUT3 POLR1E POLR2K POMP PON3 POP4 POP5 PORCN PPARA PPARD PPARG PPARGC1B PPIL3 PPIL6 PPL PPM1H PPP1R12C PPP1R14C PPP1R15A PPP1R18 PPP1R3B PPP1R7 PPP2R2C PPP2R5B PPP4R4 PPRC1 PPTC7 PRADC1 PRAG1 PRDM4 PREB PRICKLE2 PRIM2 PRIMPOL PRKAA2 PRKAG2 PRKAR2B PRMT2IP PRMT6 PRNP PROM1 PRPF3 PRPS1 PRPSAP1 PRR15 PRR29 PRSS22 PRSS23 PRSS8 PRUNE2 PSAT1 PSCA PSIP1 PSMA4 PSMD10 PSORS1C1 PTAR1 PTCHD4 PTER PTGER4 PTGFR PTGS2 PTHLH PTK2B PTK6 PTP4A3 PTPN12 PTPN14 PTPN20 PTPRG PTPRK PTPRM PUDP PURA PURB PXDC1 PXN PYGB QKI R3HCC1L R3HDM4 RAB11FIP2 RAB17 RAB28 RAB32 RAB36 RAB37 RAB40B RAB6A RAB8B RABL2A RAC2 RAC3 RACK1 RAD51AP1 RAD51C RAD54L2 RAI14 RANBP6 RAP1B RAP2B RAPGEF3 RAPGEFL1 RASA1 RASA2 RASA3 RASA4 RASD1 RASGEF1B RASSF3 RASSF5 RASSF8 RASSF9 RBBP8 RBBP9 RBCK1 RBM12B RBM17 RBM22 RBM24 RBM25 RBM28 RBM43 RCAN1 RCBTB2 RCOR1 RDH13 RECQL4 REEP4 RELA RELB REPIN1 RERG RFX3 RFX5 RFXAP RGL2 RGMA RGPD5 RGPD8 RGS10 RGS22 RHBDF1 RHBDF2 RHCG RHOB RHOG RHOU RHOV RIC8B RIDA RIOK3 RIPOR1 RIPOR2 RMI1 RNASE1 RNASE4 RNF144B RNF146 RNF19B RNF222 RNF44 RNH1 RNPC3 RNPS1 ROBO3 ROPN1L RORA RORC RPA2 RPAP3 RPGRIP1L RPL10 RPL10A RPL11 RPL13A RPL18A RPL19 RPL21 RPL23 RPL24 RPL26 RPL3 RPL32 RPL41 RPL5 RPL7A RPL8 RPL9 RPLP0 RPLP1 RPP25 RPS11 RPS12 RPS16 RPS18 RPS2 RPS21 RPS27 RPS3 RPS4X RPS4Y1 RPS5 RPS6 RPS6KB2 RPS8 RPS9 RRAD RRAGC RRAS RRAS2 RRP1 RRP9 RSPH3 RSPH4A RSPH9 RSRC2 RTKN2 RTN4R RTP4 RTTN RWDD2B RXYLT1 S100A12 S100A14 S100A16 S100A4 S100A8 SAA1 SAA2 SACK1F SACK1G SACK1H SAFB2 SAMD4A SAMD9 SAMHD1 SANBR SAP130 SAP30 SAXO2 SAXO6 SBNO2 SCAND3 SCCPDH SCD SCEL SCG5 SCGB2A1 SCMH1 SCOC SDC1 SDC2 SDCBP SDHAF3 SDHAF4 SDHB SELENBP1 SELENOP SEMA3B SEMA5A SEMA6A SEMA6D SEMA7A SENP7 SEPSECS SERGEF SERINC2 SERINC5 SERPINB2 SERPINE1 SERPINE2 SERPINH1 SERPINI1 SERTAD3 SESN1 SFXN5 SGMS1 SGO2 SGPP2 SH2D3A SH2D5 SH3BGRL2 SH3BGRL3 SH3BP2 SH3PXD2A SH3TC1 SHC1 SHROOM3 SIGIRR SIK1 SIN3B SIPA1L1 SIX1 SIX4 SKI SKIL SKP2 SLBP SLC10A6 SLC12A2 SLC15A1 SLC16A14 SLC16A9 SLC1A3 SLC20A1 SLC20A2 SLC22A15 SLC22A4 SLC23A2 SLC25A20 SLC25A25 SLC25A37 SLC25A4 SLC25A43 SLC25A5 SLC25A6 SLC26A2 SLC26A6 SLC26A9 SLC29A1 SLC29A2 SLC2A10 SLC2A12 SLC2A3 SLC34A2 SLC35A3 SLC35B3 SLC35D1 SLC35F2 SLC38A2 SLC38A5 SLC39A14 SLC3A2 SLC40A1 SLC44A3 SLC46A1 SLC46A3 SLC4A4 SLC52A3 SLC60A2 SLC6A14 SLC6A15 SLC6A20 SLC6A8 SLC75A1 SLC7A1 SLC7A2 SLC9A2 SLC9A4 SLC9A8 SLCO4A1 SLCO4C1 SLF2 SLFN11 SLFN12 SLFN13 SLITRK6 SMAD5 SMAD7 SMARCA2 SMDT1 SMIM10L1 SMIM22 SMN1 SMOX SMURF1 SMYD3 SNAI2 SNTN SNX2 SNX33 SNX4 SNX9 SOCS2 SOCS3 SOCS4 SOD1 SOWAHC SOX2 SOX21 SOX9 SPACA9 SPAG16 SPAG6 SPAG9 SPATA13 SPATA17 SPATA18 SPATA6 SPATA7 SPECC1 SPEF2 SPIN4 SPIRE1 SPMIP6 SPOCD1 SPOCK1 SPOCK3 SPP1 SPPL3 SPRR1B SPRR2A SPRR2D SPRR3 SPRYD7 SRC SRD5A2 SREBF1 SRF SRGAP2 SRP9 SRPX2 SRRM2 SRSF6 ST14 ST3GAL1 ST3GAL3 ST6GALNAC1 ST6GALNAC5 ST8SIA4 STAM STARD3 STAT5B STEAP2 STEAP4 STIL STK10 STK24 STK32A STK38L STMND1 STMP1 STOML3 STON1 STOX1 STRIP1 STRIP2 STRN STX11 STX1A SULT2B1 SUN1 SURF1 SUSD6 SVIL SWAP70 SWT1 SYAP1 SYBU SYDE2 SYK SYT7 SYTL5 TAF4B TAF5L TAF9B TANC1 TBC1D1 TBC1D16 TBC1D2 TBC1D7 TBC1D8B TBCEL TCEA3 TCEANC2 TCERG1 TCIM TCP11 TCTN1 TDP1 TEAD3 TEAD4 TEC TECPR2 TEF TEKT1 TENT5A TENT5B TENT5C TESK2 TEX26 TEX9 TFAP2A TG TGFB1 TGFB1I1 TGFBR2 TGM1 TGM2 TGM5 THBD THBS1 THBS3 THG1L THSD1 THSD4 TICAM1 TIGAR TIMM10 TIMM17A TIMP2 TIMP3 TINAGL1 TINCR TIPE1 TIPIN TJP2 TLR1 TLR2 TLR5 TM4SF1 TMA7 TMBIM1 TMC7 TMCC3 TMEM106C TMEM123 TMEM129 TMEM132A TMEM143 TMEM144 TMEM14A TMEM14B TMEM14C TMEM156 TMEM158 TMEM17 TMEM171 TMEM230 TMEM231 TMEM232 TMEM259 TMEM263 TMEM37 TMEM47 TMEM50B TMEM51 TMEM67 TMEM68 TMEM71 TMPO TMPRSS2 TMSB10 TMT1A TMTC4 TNFAIP3 TNFRSF10D TNFRSF11A TNFRSF12A TNFRSF14 TNFRSF19 TNFSF10 TNIP1 TNK2 TNNT1 TOB1 TOMM40L TOR4A TOX3 TP53BP2 TP53INP1 TP63 TPBG TPM1 TPM4 TPMT TPPP TPPP3 TRANK1 TRIAP1 TRIB1 TRIB3 TRIM11 TRIM2 TRIM24 TRIM25 TRIM31 TRIM55 TRIM6 TRIM68 TRIM8 TRIP10 TRIP13 TRIT1 TRMO TRPV3 TRUB1 TSC1 TSC22D2 TSHZ3 TSPAN1 TSPAN13 TSPAN19 TSPAN9 TSPYL4 TST TTC13 TTC29 TTC3 TTC32 TTC7B TUBA1A TUBB4B TUBB6 TUBD1 TUFT1 TWF2 TWIST1 TXLNA TXN TXNIP U2AF1 U2AF2 UAP1 UAP1L1 UBA6 UBALD2 UBAP1 UBASH3B UBE2B UBE2E2 UBE2I UBE2Q2 UBE2T UBL7 UBR4 UBTD2 UBXN10 UCP2 UFC1 UGCG UNC119B UNC13B UNC13D UNC45A UNC5B UPP1 UPRT UQCC2 UQCRC1 USP12 USP18 USP2 USP32 USP35 UST UTP14C UTP20 UTP3 UVSSA VAC14 VASN VAT1 VAV2 VAV3 VDAC2 VEGFA VGLL3 VIM VLDLR VMA21 VNN1 VSIR VSTM2L VTCN1 VWA1 VWA3B VWA5A VWCE WAC WARS1 WASF2 WASL WDCP WDR1 WDR31 WDR49 WDR59 WDR93 WEE1 WIPF2 WNK2 WNT7A WSB1 XDH XKRX XPO6 YAE1 YARS1 YBEY ZBTB17 ZBTB34 ZBTB41 ZBTB43 ZBTB44 ZBTB7A ZBTB7C ZC2HC1C ZDBF2 ZEB1 ZFAND2A ZFAND2B ZFP28 ZFP3 ZFP36 ZFP36L1 ZFP36L2 ZFYVE21 ZFYVE9 ZKSCAN1 ZMAT3 ZMIZ1 ZMYND10 ZNF107 ZNF117 ZNF132 ZNF189 ZNF195 ZNF207 ZNF212 ZNF214 ZNF234 ZNF260 ZNF274 ZNF277 ZNF316 ZNF331 ZNF334 ZNF33A ZNF365 ZNF37A ZNF384 ZNF385A ZNF418 ZNF420 ZNF429 ZNF43 ZNF436 ZNF439 ZNF440 ZNF449 ZNF474 ZNF484 ZNF503 ZNF507 ZNF540 ZNF559 ZNF573 ZNF596 ZNF598 ZNF608 ZNF614 ZNF652 ZNF692 ZNF704 ZNF717 ZNF718 ZNF777 ZNF780B ZNF83 ZNF841 ZSCAN31 ZSWIM6 ZSWIM8 ZWINT ZYX
Column: 12859_2019_2805_MOESM2_ESM.txt--gene
Caption: to 500 μg/mL (19.8 nmol) BAP (Additional file 1) resulted in differential regulation of **2**  HBEC mRNA list. List of differentially expressed mRNA in HBEC after treatment with BAP. (TXT 336 kb)

Paper: PMC6525352
